Paper: PMC13620109
Source: Rummagene, which extracts columns of genes from supplementary tables. Genes are given as human symbols even where the study used another organism, and not in the table's order.

Column: 13402_2026_1247_MOESM2_ESM.xlsx-Supplementary_Table_S2-Supplementary_Table_S2_Marker_genes_of_the_four_subtypes
Genes (35): SOX7 SELE PLIN4 PALMD ADAMTS4 CA4 PRB3 SOX17 CD300LG VIPR1 PLIN1 PKD1L1 KCNIP2 CPLX1 KCNK7 CD36 MYO15B KIF19 HSD17B3 C19orf18 GPR15 ANGPT4 APOBEC3A_B FFAR2 ABO ASTL IL6 LRG1 HK3 USHBP1 DCST2 PRND NPIPB3 ADGRG3 PKP1

Column: 13402_2026_1247_MOESM2_ESM.xlsx-Supplementary_Table_S2-Unnamed_1
Genes (106): CYB5A SLC37A2 ARHGEF10L BCL6 ZFP36L2 CEBPB PODNL1 S100A4 HCFC1R1 KCNJ5 SUSD2 AVPI1 RPS9 FABP3 PSMC1 EGFL6 TUBB2A SEMA3C SLC43A3 RPL11 APOE CD86 LILRA2 TENM3 RPS13 LGMN AOC3 YIF1B SDC4 TMEM119 PTPN3 TBC1D1 COL12A1 SELPLG S100A3 ELFN1 RPS17 RAB7B KCNMA1 TENT5B CREG1 GPX1 CD99 ACSM5 LGALS3 LAT2 HSPB2 RPL27A HACD1 PHKG1 CTSZ CDH3 RPLP2 RPL13 FXYD1 HLA-DMB JPH2 RPS3 C1orf198 HAUS4 IRS2 ALDH3B1 EIF3F CRIM1 S100A11 C3AR1 MAFB CLEC7A CXXC5 SSPN TAGLN ATP1A2 CD53 PPP1R3B ALOX5AP CD109 TMIGD3 CASQ2 IFNGR2 LTC4S TTC7A GLIPR2 RPS18 RPL10A YBX1 EIF3D VNN1 CREB5 TYROBP MFGE8 RIN3 SPOCK1 MS4A4A BHLHE41 CRYAB ANXA1 RPL39 MRGPRF FHL3 NPC2 NOTCH2NLA AMOTL2 TAGLN2 MICAL2 TSPO DDAH2

Column: 13402_2026_1247_MOESM2_ESM.xlsx-Supplementary_Table_S2-Unnamed_2
Genes (98): ZNF641 ETV5 EIF4G3 PRDM2 RBBP4 TSPAN12 ZNF362 RAB3GAP1 RERE PRMT6 PGAP6 BAG6 BAHD1 HOXB6 CLIC2 CAMK1 USP1 MMP2 ANKRD35 TP53BP1 CCDC68 RCBTB1 HAAO TPBG MORF4L1 ORAI1 CCDC32 MTFR1L NIPA1 SATB1 NRK MTREX KDM4A CD34 ISCU UBE4B SGCE C1orf216 SPRED1 TMEM222 HDAC1 NLGN1 CRISPLD1 GDF10 SLC16A4 MIGA1 CLCC1 PAK6 ADCY5 ADAMTSL3 PDGFRA DFFA PWWP2A LRIG1 ADGRB3 FHL2 CCND2 INPP5A KIAA2013 ENOX1 BARX1 NBEA AKT2 PEX14 WLS CTNNB1 KCND2 SH3GL3 CPT2 DKK4 EXTL2 MYCBP GPR88 ZSWIM5 ZDHHC18 CCND3 FGF2 CAPN6 EMILIN1 SSX2IP SPSB4 DGKH LRRN4CL MAGI3 PLAT SCMH1 PPP1R8 CLOCK ERMAP ICMT GPC6 POLA2 DOCK7 SERTM2 SDF4 TPRG1L LRRC41 GAREM1

Column: 13402_2026_1247_MOESM2_ESM.xlsx-Supplementary_Table_S2-Unnamed_3
Genes (105): CCZ1 PSME3 HAGHL OPA1 CEP19 TPD52-MRPS28 AGFG2 NKX3-2 HAND1 SLC35E3 TPD52 MAP1B OGDH HIPK2 HS6ST1 PNMA6A FZD3 NTRK2 DLG1 ATP5F1B CDC42BPB STK17A KLHDC10 CADM1 LARP1 AIMP2 SPIRE1 MBOAT2 HLTF UBAC1 PDK3 CLVS1 LMBRD2 KIAA2012 LMTK2 ITPK1 LRBA EPB41L5 VPS41 CFAP300 MYB GPR20 RB1CC1 DAGLB GOT2 HOXC4 HSPA9 DAB1 RSPH10B TNPO1 EIF2AK1 HPS3 G3BP2 OGDHL WASL SYCP2 GLS OSGIN2 ESRRG DSG2 TRAPPC3L CTBP2 FNBP1 MCF2L2 CBL SGCZ NDUFS2 BLCAP FRAS1 CARD11 TIPE1 C6orf47 MAB21L2 MRPS6 MBLAC2 ARF3 BCL2 MRPS25 CEP41 SLFN5 CYCS RHPN2 PIGM NCBP2 LRP6 AFAP1 CACNG4 VKORC1L1 TMEM185A DLD NNT RNF141 HPCAL4 SHANK2 FER COA6 PMEL ATP6V0E2 SDHA KCNJ12 EPHA4 PTPRA GOT1 COX6A1 WHR1

Column: 13402_2026_1247_MOESM2_ESM.xlsx-Supplementary_Table_S4-Supplementary_Table_S4_Immune_profiling_gene_sets
Genes (5): CXCL16 CXCL10 IL15 CXCL9 IFNG

Column: 13402_2026_1247_MOESM2_ESM.xlsx-Supplementary_Table_S4-Unnamed_1
Genes (16): RORA GZMH APBA2 GNLY RUNX3 KLRB1 NKG7 KLRK1 KLRD1 ZBTB16 APOL3 DUSP2 KLRF1 CTSW SIGIRR GZMA

Column: 13402_2026_1247_MOESM2_ESM.xlsx-Supplementary_Table_S4-Unnamed_2
Genes (80): DVL1 JUP SERPINE1 COL3A1 ITGA3 EPHB3 HSPG2 MMP2 COL8A1 ITGA5 PXN NOTCH2 VCAN COL6A1 CTNNA1 CTNNB1 DSP THBS2 ITGA4 ITGB8 COL16A1 CDH6 TIMP1 LAMB1 EPHA2 SPARC LAMA4 RAC1 CD59 IGFBP3 TNC MMP11 EFNA5 WNT8B IGFBP2 DVL3 ARHGAP1 LRRC17 MMP1 ITGB2 FGD1 WNT2B ZYX COL1A2 RHOA RHOG CD44 EPHB2 ICAM1 TNFRSF1A ADAM9 MMP17 SMO RND3 FN1 ITGB3 TCF7L2 THBS1 IGFBP5 MARCKSL1 IGF2R LRP1 BSG MTA1 MMP3 SEMA3F ITGB5 PAK1 EPHB4 MMP19 MMP14 COL6A3 RHOB NEO1 IGFBP4 PLAT NID1 PAK2 ARHGDIA RHOQ

Column: 13402_2026_1247_MOESM2_ESM.xlsx-Supplementary_Table_S4-Unnamed_4
Genes (25): LUM ZNF469 FNDC1 MMP11 FAP FN1 COL5A2 COL1A1 ITGA11 COL5A1 SPARC POSTN CTHRC1 SFRP2 SULF1 VCAN THBS2 COL11A1 COL1A2 COL3A1 INHBA COMP COL10A1 GREM1 CDH11

Column: 13402_2026_1247_MOESM2_ESM.xlsx-Supplementary_Table_S4-Unnamed_5
Genes (48): COL1A1 SPARC COL12A1 LUM COL6A1 SFRP2 TIMP1 CTHRC1 FBN1 SULF1 C1S CXCL1 AEBP1 C1R ADAMDEC1 FBLN1 COL1A2 CRISPLD2 TMEM158 DCN SERPINF1 GREM1 PLAT C11orf96 CHI3L1 RARRES2 VCAN COL6A3 TIMP2 PCOLCE ISLR MXRA5 COL8A1 CXCL14 THY1 C3 EFEMP1 BGN DKK3 THBS2 CCN1 IGFBP5 MMP3 CTSK COL5A2 MMP1 COL5A1 COL3A1

Column: 13402_2026_1247_MOESM2_ESM.xlsx-Supplementary_Table_S5-Supplementary_Table_S5_DNA_break_repair-related_gene_sets
Genes (14): RAD51D CDK12 BRIP1 PPP2R2A BRCA1 ATM RAD51C RAD51B BRCA2 FANCL CHEK1 PALB2 RAD54L CHEK2

Column: 13402_2026_1247_MOESM2_ESM.xlsx-Supplementary_Table_S5-Unnamed_1
Genes (13): TP53BP1 POLL LIG4 POLM DNTT XRCC4 PAXX NHEJ1 PRKDC XRCC5 DCLRE1C APLF XRCC6

Column: 13402_2026_1247_MOESM2_ESM.xlsx-Supplementary_Table_S5-Unnamed_2
Genes (10): PARP3 MRE11 RBBP8 RAD50 PARP1 LIG3 LIG1 NBN PARP2 POLQ
